Paper: PMC8243020 (part 5 of 6)
Source: Rummagene, which extracts columns of genes from supplementary tables. Genes are given as human symbols even where the study used another organism, and not in the table's order.

Column: mmc8.xlsx-Supplementary_Table_7-Unnamed_118
Genes (48): ARPC1A ASCL1 ATP1B2 AURKB BIRC5 CCNE2 CD2AP CDK1 CDK14 CEP120 CRLF3 DACH1 EML2 HCFC1 HK1 ISYNA1 JAGN1 KATNA1 KNL1 KPNB1 MAD2L2 NDC80 OPRK1 PCID2 PDE4DIP PIN1 PLK1 PLK3 PLK4 POLA1 POLL PPP2R2D PRIM2 PRKAB1 PRUNE1 RDH14 SAC3D1 SFRP2 SHTN1 SMC3 SPIN4 TBP TEP1 TRIM71 TUBA1A TUBG1 UBE2L6 ZSCAN4

Column: mmc8.xlsx-Supplementary_Table_7-Unnamed_119
Genes (46): ACSBG1 ACTR5 AMOTL1 ASNS AURKB B4GALNT1 BTN2A2 BUB1B CCNG1 CDC20 CDC25B CDK1 CEP57L1 CHMP4A COQ3 DLGAP5 DRC9 EIF4EBP1 FBXW5 FGF13 FXYD2 GTF2B HABP4 KIF20B KIF2C KIFAP3 MAP6 MORN2 MZT1 NEK6 POLD1 RFC4 RIF1 RRM2 SKA2 SKP1 SNX4 SPDL1 STN1 STXBP1 TCF3 TMPO TOPBP1 WDHD1 WRAP73 XRCC1

Column: mmc8.xlsx-Supplementary_Table_7-Unnamed_120
Genes (46): ACTR5 ASPM AURKA AURKB BAIAP3 BRIP1 CDC6 CENPE CEP57 CNOT6L DTL E4F1 EML2 IFT25 IPPK KIF13B KIF18A KNL1 LPIN3 MIS18BP1 MRS2 NCKAP5 PCNA PDE2A PLK3 POLE PRKDC RAD23A RAN RDX RFC4 RIF1 RNF168 SETDB2 SH2B1 SKP1 SPC25 SUMF2 TAF6 TENT4A TERT TET1 TEX15 TOX4 TTK ZNF655

Column: mmc8.xlsx-Supplementary_Table_7-Unnamed_121
Genes (44): ARHGAP33 ATP2A3 BBS4 BIRC5 BRCA1 CALR CCNG1 CCT7 CDC25B CDC25C CDC6 CDK1 CDK2 CEP55 CEP76 CHEK2 CLMP CNOT10 CPAP E2F1 E2F7 HUS1 KIF11 MAD1L1 MIDN MLYCD MYBL1 MYOM2 NABP2 ORC6 PMEL PRIM1 PSIP1 RAN RCC2 RND1 RRM2B ST6GALNAC4 THOC5 TLK2 TNKS2 TTK WRAP73 ZW10

Column: mmc8.xlsx-Supplementary_Table_7-Unnamed_122
Genes (44): ANAPC16 ARHGAP6 ASPM CCT4 CHMP1B D2HGDH DAZAP1 E4F1 FBXO5 GATA2 GLA GTSE1 KDM4B KIF15 KIF18A KIF24 KIF2C KLHL22 MCM7 MDM2 MYH15 NEK2 NEK6 NOP53 NUSAP1 PDS5B PIF1 POLH PRIM2 PTTG1 RABL6 RASL10B RFC2 SHROOM2 SMCHD1 SPHK1 STMN1 STOX1 TACC2 TMEM38B TRPC1 TUBB4B XRCC1 ZNF655

Column: mmc8.xlsx-Supplementary_Table_7-Unnamed_123
Genes (43): ACOT11 ALDH8A1 AURKA BUB1 BUB1B CCNA1 CCNB1 CCT2 CDK2 CHEK2 CPAP DEK DNA2 DYNLRB1 E2F1 FAM161A HMGN3 HUS1 INO80D INPP4B KIF11 KNTC1 LZTS2 MAPK1 NABP2 NCKAP5L PIN1 PURB RAD18 RB1 RFC5 SHROOM2 SLF1 SMCHD1 SPC24 TBP TCP11L1 TFDP1 TP53 TRPC1 TUBG2 WIPF3 ZNF655

Column: mmc8.xlsx-Supplementary_Table_7-Unnamed_124
Genes (44): ACTL6A ALYREF ARAP1 BIRC5 CDCA8 CDK1 CDKL2 CENPX CEP57 CHEK2 CNTRL CUL1 DNAAF3 EIF4EBP1 FAP FXR1 GOT2 HINFP KIF4A KNSTRN MAD2L2 MAP4K4 PEA15 PIF1 POC1A POLD1 RAB11A RAN RAPGEF2 RPA2 SET SOX8 SPRTN TACC2 TCF3 TCIM TDRKH TMEM38A TNFRSF21 TSC2 TTLL7 UBE2C WDPCP WRAP53

Column: mmc8.xlsx-Supplementary_Table_7-Unnamed_125
Genes (43): ABAT ANAPC16 ARHGAP17 CBR4 CCNB2 CHEK2 COPS3 CTDSP1 DCAF12 DIAPH1 DNA2 DNAAF5 E2F1 EZH2 FGF5 HSF1 ID4 KDM1B KNSTRN LMAN1 MAD2L1 NCAPD2 NCAPD3 NEK6 ORC1 ORC6 PCLAF PDHX POC1A RAD23A SEH1L SH2B1 SHH SNAI1 SPC25 SPHK1 SPRY2 STXBP5L TNFAIP6 TOX4 TTK TUBG1 ZMYND10

Column: mmc8.xlsx-Supplementary_Table_7-Unnamed_126
Genes (41): ABAT ACTL6A BBS2 BCR BIRC5 CALR CCNB1 CD38 CDC20 CEP19 CEP290 CEP57 CETN2 DIAPH1 DNM1 DRD1 E2F1 EIF4EBP1 FGF13 GTPBP4 HACL1 HNRNPU HTRA2 IGFBP4 MCF2L MCM7 NIPBL PDE4DIP POLE PTTG1 RB1 SHROOM4 SMC4 SMCHD1 SP1 SPEF2 TOPBP1 TTK TUBB4B TUBGCP6 ZWILCH

Column: mmc8.xlsx-Supplementary_Table_7-Unnamed_127
Genes (41): ANLN ASCL1 BICDL2 BMP5 BUB1B CCT5 CDC26 CDKN2C CENPN CEP57 CHEK2 CHMP4A CNOT6L DCAF13 DLGAP5 DRD1 DVL2 EYA3 FBXO5 HSF1 HSPA1A KIF18A KIF2C KIF4A MTOR MZT1 P3H4 PCID2 PIWIL4 RAB11A RAB11FIP3 RAN SH2B1 SHROOM3 SLC5A6 SMC2 STAT6 TACC2 TFAP4 TFDP1 WHAMM

Column: mmc8.xlsx-Supplementary_Table_7-Unnamed_128
Genes (39): ABAT ADAM17 ASPM AURKB CDC25A CDK1 CENPF CEP57 CNOT10 CUL1 DECR2 DIAPH1 FMNL2 GM2A HDAC10 HSF1 KATNAL1 KIF18A KNSTRN LPIN3 MDM2 NCAPG NME7 NONO PLK3 POLA1 POLI PRKCI PTK2B RAE1 RPA2 SAP130 SNAI1 SPECC1L TRIAP1 TUBB TUBB2B VPS72 ZW10

Column: mmc8.xlsx-Supplementary_Table_7-Unnamed_129
Genes (37): ABO ACTL6A BRIP1 CCNA2 CDC25C CDC6 CENPK CENPO CEP57 DIAPH3 DNA2 DTL E2F5 FBXO5 GBA1 GINS4 GRHPR KIF11 KNL1 LDLRAP1 MTBP NUF2 OPRK1 ORC1 OXTR PARP4 RAD23B SHROOM4 SPIN1 TRAK1 TTK TUBB TXNDC9 VEGFD XPO1 YBX2 ZWILCH

Column: mmc8.xlsx-Supplementary_Table_7-Unnamed_130
Genes (39): ALMS1 ANAPC4 ASNS ATG7 CAMK2B CDC25B CDK16 CENPA CENPN CENPP CEP19 CETN2 CHMP2A CKAP2L CPAP CUL4A EML2 EZH2 GAS2L3 HIBCH HPRT1 KIF15 KLHL22 MCM10 MSH2 MSTO1 NUP62 NUSAP1 ORC6 PAK3 PSMA1 SHROOM3 SIRT7 SPHK1 SRD5A1 TCP1 TIMELESS TUBGCP3 XRCC1

Column: mmc8.xlsx-Supplementary_Table_7-Unnamed_131
Genes (38): ABL1 BIRC5 BORA BRCA2 BTN2A2 BUB1B CCNB1 CCT3 CCT7 CENPM CENPU CHMP2A CUL4A DCAF13 EML2 EXO1 FAM161A GCDH GEN1 GIPC1 GPC1 HIRA IGF2 KNTC1 MAD1L1 MCM7 NCAPH2 ORC1 PLK1 POLD1 PRKACA PSMB4 RB1 RDX SGO1 SP1 STAT1 UFD1

Column: mmc8.xlsx-Supplementary_Table_7-Unnamed_132
Genes (38): ABCB1 ACAD9 ASPM BAG6 BTRC CCT4 CDK1 CENPK CENPO CHEK2 CNTROB DNMT1 DSP ESPL1 FAP FGF13 HIRA KATNA1 MCM4 MYBL2 NDC1 ORC1 PALB2 PIGW PLK1 PPP5C RAD18 RB1 RPA2 RRM2 SPTBN2 TERT TFAP4 TRIO TTL VRK1 ZNF385A ZP3

Column: mmc8.xlsx-Supplementary_Table_7-Unnamed_133
Genes (34): ACADSB BUB1B CCNA2 CCT2 CDK1 CDT1 CENPL CENPM DCLRE1B ESPL1 GDI1 KHDRBS1 KNSTRN MAP6 MCM6 MSTO1 NCAPD3 NUP205 NUSAP1 PARP4 POLA1 POLE PSMB4 RACGAP1 RECQL4 SHROOM2 SMCHD1 SMTNL1 TOP2A TRIAP1 TSPO TUBA1A TUBB4B ZMYND10

Column: mmc8.xlsx-Supplementary_Table_7-Unnamed_134
Genes (36): ANAPC2 BORA BUB1 CCNA2 CCNE1 CDC20 CDC25B CDCA8 CENPO CHEK2 CHMP1B CPAP DYNC2I1 DYNLRB1 EMD GINS1 HSD17B10 IVD KLC3 MCM4 MYO3A POLD1 POLR2D POT1 PRKACA RB1 RPA2 SENP5 SH2B1 SMC1A SPC25 THRB TICRR TMEM201 TRIM37 ZW10

Column: mmc8.xlsx-Supplementary_Table_7-Unnamed_135
Genes (37): APOE ASPM BTN2A2 CALR CCNB1 CCT5 CDKN2D CENPL CENPW CHEK2 COL4A5 DNAH1 DUSP1 FEN1 HSF2BP ISY1 MCM10 MCM3 MCM6 MYL12B NINL PGF PIK3R4 POLR2G PRIM2 PTTG1 RACGAP1 RAPGEF6 SLBP SLC27A1 SMC3 SPC25 TFAP4 TRIAP1 TUBG1 TUBGCP3 ZMYND10

Column: mmc8.xlsx-Supplementary_Table_7-Unnamed_136
Genes (37): AURKB CCNB1 CDK1 CEP43 CHMP1B CHMP4A E2F1 E4F1 FEN1 GIPC1 HMGB2 HNRNPU HSD17B8 KIT LZTS2 MCM4 MIIP MISP NIPBL PLAGL1 POLE POLI POLR2K PRIM1 RAB11A RACGAP1 RAPGEF6 RIF1 SEC13 SPATA20 STMN1 TERT TICRR TLK2 TRIAP1 TUBB ZMYND10

Column: mmc8.xlsx-Supplementary_Table_7-Unnamed_137
Genes (38): ACTL6A ALYREF AURKA BRIP1 BTN2A2 CCNA2 DNMT3B DYNLRB1 EIF4EBP1 EMD HSPA1A INSR MCM6 MDM2 NIPBL NTMT1 PCLAF PTN RAB11A RECQL4 RFC4 RFWD3 RNF168 RRM2 SAPCD2 SMARCB1 SMC1A SSX2IP STOML2 TCP1 TTLL5 TUBA1A TUBG1 UBE2C VMAC VRK2 WASF1 ZNF655

Column: mmc8.xlsx-Supplementary_Table_7-Unnamed_138
Genes (37): ANAPC16 BRIP1 BUB1 CCND1 CCSAP CCT3 CD2AP CDCA8 CDK1 CDK2 CENPF CENPH CHEK2 CHMP4A DNA2 FAM107A FAM50A FBXO5 FEN1 GPIHBP1 HMGB2 HSF1 INSR KPNB1 MAD2L1 MTOR NCKAP5 ORC6 PLK4 POLB POLD3 PRIM2 PRKCI RAB11A RFC4 SPC24 TMEM250

Column: mmc8.xlsx-Supplementary_Table_7-Unnamed_139
Genes (35): CBX3 CDK1 CHMP1B CUL4A EML2 ERCC6L EXO5 HNRNPU HUS1 IQGAP3 KIF24 KLC3 MAD1L1 MAPRE1 MCM10 MCM7 MTBP NASP NCAPD2 NCAPG NDC1 NIPBL NUP62 PCID2 PCLAF PCNA PTPA SHROOM3 SMARCB1 STARD3NL TDP1 TOPBP1 TUBA1A VEGFA ZW10

Column: mmc8.xlsx-Supplementary_Table_7-Unnamed_140
Genes (34): ANLN BIRC5 BRCA2 CDC5L CDKN1A CENPP DNA2 DYNLT2B E2F1 ESPL1 GEN1 GPATCH11 HSPA1A ID2 KIF18A LEMD3 MAP6 MDM2 MIIP MREG NCKAP5L NUSAP1 PGGT1B POLD2 POLI RACGAP1 RAG1 RALA RECQL4 SPRY1 TIMELESS TRIOBP VEGFC ZW10

Column: mmc8.xlsx-Supplementary_Table_7-Unnamed_141
Genes (35): ACER2 ASPM BRCA2 BTN2A2 CENPU CEP57 DNAH1 ERCC5 EYA3 FAM107A FEN1 HMGB2 HSF1 INO80D MAD1L1 MDM2 NDC1 NEFL ORC1 PCNA PLK3 PLPP1 POLB RACGAP1 RB1 SKA1 SPRY2 SUPT6H TBCCD1 TUBB TUBG1 TUBGCP3 USH2A ZW10 ZWINT

Column: mmc8.xlsx-Supplementary_Table_7-Unnamed_142
Genes (33): BRIP1 CBX3 CCNA2 CDC26 CDCA8 CDK2 CENPA CHEK2 DGAT1 DNA2 DNMT3A DUSP1 FAM110C HAUS1 ITGB3BP KIF11 KLHL22 MYO1C NPHP4 NUP62 PLK4 PLPP3 PRC1 RCC2 RECQL4 SEH1L SMARCB1 SPECC1L STAU1 TFDP1 TUBA1A TUBB4B TUBG1

Column: mmc8.xlsx-Supplementary_Table_7-Unnamed_143
Genes (37): BRIP1 CCND1 CDCA8 CFAP157 CPAP CUL1 DNAH1 FKBPL GAS2L3 GEN1 HAUS5 HIRA HMGN4 KIF18A LIPM MAD2L1 MCM10 MDM2 MGMT MLH3 ORC6 PCNA PDGFD PDS5B PIWIL1 POLA1 SEC13 SHCBP1 SHROOM2 SMC2 SMC4 SPTBN5 SRSF5 STAMBP STOX1 TMEM214 ZNF385A

Column: mmc8.xlsx-Supplementary_Table_7-Unnamed_144
Genes (33): ARAP3 CD2AP CENPA CEP57 CFAP263 CNTROB DYNLRB1 FAM110C FIGNL1 GEN1 HMGB2 KIF11 KIFAP3 LIMA1 MAD2L1 MCM7 NABP2 NIPBL NPHP4 NUP205 NUSAP1 ORC1 PEA15 POLD1 RPA1 SGPL1 SKA2 SPC24 SUPT6H TICRR TRIM37 TTK YES1

Column: mmc8.xlsx-Supplementary_Table_7-Unnamed_145
Genes (35): ANLN CCNE1 CDK2 CFAP157 CHEK2 DLC1 DNAJC2 DRC9 HAUS2 HSF1 IMPA2 INSR KIF4A NIPBL NUDT5 NUSAP1 ORC1 ORC6 PARP1 PCID2 POLD3 POLE PRC1 PROK1 PTTG1 RAB11A RAD23A RB1 RPA3 SAPCD2 SPAG6 SUMO1 USH2A XPO1 ZWILCH

Column: mmc8.xlsx-Supplementary_Table_7-Unnamed_146
Genes (34): ASPM CALM2 CDKN2D CDT1 CENPH CEP89 CHEK2 CHMP6 DHRS3 DNAJA1 HNRNPA2B1 INSR KPNB1 MAP4 MAPK1 MBD6 MCM7 MSH2 NCKAP5 NUSAP1 PAGR1 PLK3 POLA2 PRIM1 RB1 SEH1L SKA1 SMC2 SMTNL1 SPOUT1 SPRY2 STN1 TFAP4 TUBB4B

Column: mmc8.xlsx-Supplementary_Table_7-Unnamed_147
Genes (34): ABL1 ANAPC4 AP5Z1 ATAD5 CCDC28B CENPP DRC9 E2F1 EIF4G1 ERCC5 FBXO43 GMNN HID1 HSF1 IFT122 INPP1 MAD1L1 MCM10 PCID2 POLD2 POLE3 PTPA RAN RCC2 SAA1 SHROOM4 SRGAP2 SUPT16H TFAP4 TRIAP1 TTLL11 TUBB4B WASHC5 ZW10

Column: mmc8.xlsx-Supplementary_Table_7-Unnamed_148
Genes (34): BARD1 CCNA2 CCNE1 CCSAP CHRAC1 DAGLB DNMT3A DR1 EIF4G1 EPGN FIGNL1 HAUS8 KATNA1 KIF1B KIF24 MAD1L1 MAD2L1 NCAPH2 NEK6 NPHP4 NUSAP1 PAX6 PRIM2 SHROOM3 SKA3 SLBP SMC4 SPIN1 SUV39H2 TIPIN TRIAP1 TTLL5 TUBB ZW10

Column: mmc8.xlsx-Supplementary_Table_7-Unnamed_149
Genes (34): ASPM BRIP1 CATSPER1 CCNA2 CCNB1 CDK2 CENPA CEP85 CFAP157 CNOT9 CPAP CRLF3 INIP INPP5A KIFAP3 LIMK2 MT3 NCKAP5 NDC80 NOTCH1 ORC1 PIWIL2 POLD3 PTTG1 RB1 SCAI SKA2 SPC24 SPECC1L TERT TOP2A TTLL3 TUBB ZBTB1

Column: mmc8.xlsx-Supplementary_Table_7-Unnamed_150
Genes (34): ALOX5 ATF5 BTN2A2 BUB1B CEP290 CEP43 FRY IGF2 KLHL22 KNL1 LDLRAP1 LFNG LMNB1 MCM7 NCKAP5L NINL NIPBL PARP1 PARP9 PCNA PRDM9 PRIM1 PRKACA PSMA1 RAB11A RAN SLFN11 SMC1A SMC2 SPC24 TEKT5 VCP WIPF3 ZW10

Column: mmc8.xlsx-Supplementary_Table_7-Unnamed_151
Genes (34): ANAPC2 ARL6 BCR BRCA2 CDC5L CDCA8 CDK9 CDKN2B CELF1 CEP57 DTL FRMD5 GAS2L3 HMMR IFT122 INPP5D ISY1 KIF24 KIF2C LIMK1 NCAPH2 PARP1 POLA2 POLD2 PSMB4 RAD1 RANBP9 RASSF5 RPA3 SETDB2 TERT TRIM32 TRIOBP TTLL5

Column: mmc8.xlsx-Supplementary_Table_7-Unnamed_152
Genes (33): CDT1 CENPP CENPW CEP43 CEP85 DNAAF3 DNAH1 FOXM1 GPX1 HNRNPU KNTC1 LMNB2 LRWD1 MAPRE1 MPLKIP MYBL1 NCAPH2 NCKAP5L NIPBL NSUN2 ORC6 PDE4D POLA2 RAB11A RCC2 SKA1 SPC25 SPECC1L TEP1 TERT TRIP13 TUBB2B ZNF385A

Column: mmc8.xlsx-Supplementary_Table_7-Unnamed_153
Genes (32): BEND3 CACYBP CALR CCNA2 CCNB1 CENPW CFAP157 CHMP5 DLGAP5 DNAAF5 DSP E2F7 ERCC5 GINS2 HLA-G INSR KLHL22 LZTS2 MAD2L1 MCM7 MDM2 ORC1 POLB POLD3 POLE3 SLF1 SSX2IP TIPE3 TIPIN TMEM14B TUBA1A WDR62

Column: mmc8.xlsx-Supplementary_Table_7-Unnamed_154
Genes (33): ARHGEF10L CCSAP CDCA8 CDK1 CHRAC1 CPAP DHCR24 EIF4G1 HNRNPU HPGD KIF2C MAD1L1 MFAP2 MIS18BP1 MLH3 NCAPH2 NDC80 NIPBL PAF1 PIF1 POLE3 PRIM1 PRUNE1 RAN RFWD3 SKA1 SPTBN5 TDRKH TFDP1 TRIP13 TUBA1A XRCC2 ZW10

Column: mmc8.xlsx-Supplementary_Table_7-Unnamed_155
Genes (34): CDK2 CEBPG CHRAC1 CUL1 DRC9 HNRNPA2B1 INSR KDM1B KIF24 LEMD3 MAPRE1 MCM10 MEN1 NEFL NEK2 NUDT19 PCNA PHF13 POLD2 PRKACA PURA RDX RIF1 RRAGD SEMA6A SKA2 SKA3 SMTNL1 STOX1 TAF12 TTL TUBB TUBB4B ZW10

Column: mmc8.xlsx-Supplementary_Table_7-Unnamed_156
Genes (31): ABL1 CCNF CDCA8 DCLRE1B DEK DLGAP5 E2F5 HAUS1 KIF11 KNL1 KNTC1 LPA MDM2 MYO3A NCKAP5L PAEP PCID2 PRC1 RAB11A RPA1 SAA1 SEC13 SKA2 SLFN11 SPDL1 TOP2A TRIM37 TUBA1B TUBGCP3 XPO1 ZW10

Column: mmc8.xlsx-Supplementary_Table_7-Unnamed_157
Genes (31): ACOX1 ASF1B BBS2 CDK2 CDK5R2 CDKN3 CENPA CENPH CENPP CHMP5 DNAH1 DTL EMD FIGNL1 KIF15 KIT MAP4 NCKAP5 NLRC5 RBM17 RPRD1B RTKN SEC13 SHTN1 SKA3 SMC1A TCIM TEX15 VRK1 XPC ZBTB1

Column: mmc8.xlsx-Supplementary_Table_7-Unnamed_158
Genes (31): ALMS1 CDK2 ERCC4 FBXO5 HAUS1 HAUS5 HNRNPU HRC KATNA1 KLHL22 MAD2L1 MDM2 ME1 NCAPG ORC1 PARP1 PCNA PLK4 POT1 RAN RCC2 RPA3 SAPCD2 SH3BP1 SKA2 SMC1B SPTBN5 SUPT7L TAF6 TTLL11 TUBB4B

Column: mmc8.xlsx-Supplementary_Table_7-Unnamed_159
Genes (31): ABL1 CDT1 CENPH CEP85 CUL4A DHX36 DIAPH3 DUSP1 FBXO5 HAUS2 HAUS5 HSPB1 INO80D KIF11 KIF13B KIF24 MCM3 NSD2 PAX6 PLA2G4A RB1 RMI1 SGO1 TACC2 TIPIN TLK2 TOPBP1 TTL TTLL3 YES1 ZW10

Column: mmc8.xlsx-Supplementary_Table_7-Unnamed_160
Genes (30): BEND3 BTRC CCNA2 CDK2 CENPU CEP120 DNMT3A EIF4G1 FOXC1 HAUS2 HAUS8 HNRNPU IQCB1 KATNA1 KLHL22 MCM5 MYL4 NCKAP5L NEK2 NEU1 PCNA RABL6 RALA RDX RRAGD SKA1 SMC1A TK1 TTLL4 USP42

Column: mmc8.xlsx-Supplementary_Table_7-Unnamed_161
Genes (28): ANLN ANXA11 BORA CALM2 CCNF CCSAP CDCA8 DDX1 DNAAF3 E2F7 ESPL1 GMNN HAUS8 KDM2B MAPK3 MEIS2 MLH3 NDC80 ORC5 PARP2 PPP2R2D PRKACA RNF168 SPAG5 TERT TIGAR TOP2A TUBB

Column: mmc8.xlsx-Supplementary_Table_7-Unnamed_162
Genes (27): BRINP1 CDK9 CENPW CENPX CNTRL DCLRE1B DNAAF5 GEN1 ITGB1BP1 MAD2L1 MAPRE1 MCM10 NPAS2 PLK1 PLK3 PTPN6 RAB11A RAD1 RAN SKA2 SLK SMC1A SNCG STOX1 TTLL5 TUBB WDHD1

Column: mmc8.xlsx-Supplementary_Table_7-Unnamed_163
Genes (28): BBS2 CDC25A CDKL2 DCDC1 DDX1 DIS3L FEN1 ITGB3BP JARID2 KNL1 KNTC1 LPAR1 MEN1 NCAPG2 NCKAP5 NDC80 NUF2 POLDIP2 PRKACA PTGES2 RACGAP1 RPRD1B SEC13 SMG7 SPDL1 TEP1 TUBB4B TUBG1

Column: mmc8.xlsx-Supplementary_Table_7-Unnamed_164
Genes (28): ATF5 B9D2 CETN2 DCAF12 DHX36 E2F1 ECT2 EPGN FANCE FIGNL1 GEN1 KIF24 KIF4A MDM2 MYBL2 P2RX7 PLK4 RAB11A RECQL4 SASS6 SMC5 SPDL1 STN1 STRIP2 TARDBP TCIM TUBA1B VRK2

Column: mmc8.xlsx-Supplementary_Table_7-Unnamed_165
Genes (28): ATF5 BEND3 CDC25C CDK2 CENPF CENPH CHCHD4 CIB1 CPAP DHX9 GINS2 HAUS1 HMMR HNRNPU NCKAP5L NDC80 PLA2G10 PPP6C RAE1 RCC2 RDX RRAGA SGO1 SKA1 SMC1A SMC1B SPC24 TOPBP1

Column: mmc8.xlsx-Supplementary_Table_7-Unnamed_166
Genes (27): CEP57 DFFA FAAP24 FAM107A FAM135B HAUS5 HSF1 HSPA1A ID3 IGF2 KATNA1 MPG NEK2 POLB PPP2R2D PRC1 PRKACA RDX RIF1 SAPCD2 SNX10 SPAG5 TERT TIMELESS VCP WDR62 XPO1

Column: mmc8.xlsx-Supplementary_Table_7-Unnamed_167
Genes (26): BARD1 BTG2 CBR1 CDT1 CENPA CENPP CTDSP1 DDX18 E2F7 ERCC4 GEN1 HAUS2 HNRNPU IFT56 ISG15 KIFAP3 KPNB1 MLH3 MND1 NIPBL PLK4 S100A1 SAC3D1 STRA8 XRCC2 ZW10

Column: mmc8.xlsx-Supplementary_Table_7-Unnamed_168
Genes (25): ABL1 CENPQ CEP290 CETN2 DCLRE1B ERCC6L GOLM1 HAUS8 HSPA1A IFT25 KCNA5 MAD1L1 MCM3 MYO1C NEK2 PRC1 PTPA RAD23A RRAGD SKA3 SLC16A1 SLF1 STOX1 SYCE2 ZW10

Column: mmc8.xlsx-Supplementary_Table_7-Unnamed_169
Genes (26): ALMS1 BRIP1 CCNF CEP55 DCLRE1B DLGAP5 IP6K2 KATNA1 KNTC1 MCM5 NCAPG2 NEFL PAGR1 PBK PDS5B PLK1 POC1A PRPF19 PSMA1 RRAGC SERP1 SKA1 SKA2 SMG5 SPTBN5 TNKS2

Column: mmc8.xlsx-Supplementary_Table_7-Unnamed_170
Genes (27): AURKA BUB1 CDC25A CDKN2A CEP57 CTDSP1 EIF4G1 EME1 FIGNL1 GEN1 GPER1 KIFAP3 KNL1 NUF2 ORC5 PLAA PPP2R5D RABL6 RAN RANBP9 RB1 SUPV3L1 TNNC1 TONSL TUBA1A WDR70 XPO1

Column: mmc8.xlsx-Supplementary_Table_7-Unnamed_171
Genes (27): ALMS1 CDC25C CEP290 CEP57L1 CUL4A FKBPL KIF4A LRWD1 MCM3 MSTO1 NEK2 NLGN1 NUF2 NUP214 PIGT PLK1 PPP2R2D PSMB4 PTGDR2 RPA1 RTF2 SMC1B SMC3 TNNI2 TOP2A TUBB VCP

Column: mmc8.xlsx-Supplementary_Table_7-Unnamed_172
Genes (27): ATP1A4 BORA BTRC CDCA8 CEP290 CHMP6 DCDC1 DLGAP5 EME2 EZH2 GTSE1 LZTS2 NABP2 NEK6 NR2F2 PIGC PIWIL2 POLN PRC1 RAE1 RPA3 SGO1 SKA2 SLFN11 SPAG5 SYCE2 YES1

Column: mmc8.xlsx-Supplementary_Table_7-Unnamed_173
Genes (26): BRCA2 CALM2 CDC25A CDT1 CUL4A CYGB DPY30 EED FIGNL1 HAUS1 HSPB1 KIF4A KLHDC3 LRRCC1 MEIS2 MPHOSPH9 NEFM PIF1 PLK1 POLD3 PRDM9 PRKDC RAD1 SEC13 SERTAD1 SPAG5

Column: mmc8.xlsx-Supplementary_Table_7-Unnamed_174
Genes (25): BTRC CALM2 CDC25C CDK2 CDKL2 CENPW DTL EME1 HAUS5 HOXB4 MCM4 MYO19 PIK3C2B PIWIL2 PLK1 PRIM1 RAD1 SEH1L SLF1 SPAG6 STK33 TP53 TRIP13 VCP VRK2

Column: mmc8.xlsx-Supplementary_Table_7-Unnamed_175
Genes (24): AATF BRINP1 CASQ1 CENPH CENPN CFAP263 CKAP2L DCAF12 EIF5A2 EZH2 FANCD2 IFT25 KCNAB2 MEN1 PIK3CA POLD2 PRDM9 RANBP9 RCC2 RPRD1B SMC3 TIMELESS TRIP13 UBE2C

Column: mmc8.xlsx-Supplementary_Table_7-Unnamed_176
Genes (26): ABL1 ANAPC16 AURKA CENPK CHD1L CUL4A DHX9 GRAMD2B HAUS2 HNRNPU ITGB1BP1 LRRC45 LZTS2 MCM4 MCM6 NCAPH2 NINL PIK3R2 PRDX4 RAPGEF3 RFC3 SAA1 SASS6 TIPIN TRIP13 XPC

Column: mmc8.xlsx-Supplementary_Table_7-Unnamed_177
Genes (26): AURKA BORA BTRC CCDC28B CCDC69 CENPM CTAG2 CUL9 DOCK1 EME2 GTSE1 HSPA1A KATNA1 KDM5B MAD2L1 MCM6 MDM2 NSUN2 PAF1 PI4KA RAD54L RECQL4 SMC1A SMC4 TARDBP TK1

Column: mmc8.xlsx-Supplementary_Table_7-Unnamed_178
Genes (25): AURKA BTRC CDC26 CDK2 CENPA CHMP5 DNMT3A FAM107A FAM168A HAUS8 KIFAP3 KLHDC3 MEIS2 NCAPD2 NIPBL NME7 NUP214 PI4KB PRKACA RAB11FIP3 RECQL4 RFC3 SAC3D1 TOP2A WDR76

Column: mmc8.xlsx-Supplementary_Table_7-Unnamed_179
Genes (26): ANAPC4 BRINP1 BUB1 CDC26 CENPO CEP57L1 CEP85L CLTCL1 CREM FYCO1 HAUS1 HSPB1 MSX2 PCNA PIP4K2A POLL PRKDC SEH1L SLC16A1 SMC1A SMC2 SWSAP1 TXNDC9 XPC XRCC2 ZW10

Column: mmc8.xlsx-Supplementary_Table_7-Unnamed_180
Genes (26): AURKA CDKN1A CDKN2D CENPF CENPL CORO1C DDAH2 DYNC2I1 ERCC4 FANCM HNRNPU KIF18A KIF2C LMNB1 MAD2L2 MCM8 NUP62 PLCG1 RAD54L RECQL4 SKA1 SPINK1 STK33 TP53 WDHD1 ZBTB17

Column: mmc8.xlsx-Supplementary_Table_7-Unnamed_181
Genes (26): BUB1 CLMP CUL9 GEN1 HAUS5 HERC5 HSPA1A KATNA1 KIF18A MCM4 NASP NEK6 PLCG2 PTK2B RAB11A RASSF5 RFC3 RMI1 SCAND3 SERP1 SKP1 SMC4 TNKS2 TUBA1A TUBB2B USP1

Column: mmc8.xlsx-Supplementary_Table_7-Unnamed_182
Genes (26): ATF5 BORA CALM2 CDKN2D CENPA CENPX CNTROB EP300 FAM107A HLA-G HSPA8 HSPD1 KIF18A LMNB2 MCM6 MTOR NEK2 NEK6 PFN2 PHF13 PLIN1 RING1 SKA2 TEX15 TTC12 UBE2S

Column: mmc8.xlsx-Supplementary_Table_7-Unnamed_183
Genes (26): ANAPC4 AURKA BRD3 BUB1B CDKL2 CENPW DCLRE1B EPB41L4B FEN1 FOXM1 GDPD2 HMMR KNL1 LZTS2 NEFL NEK6 PLD6 PLK4 RAE1 RTTN SMC2 TCP11L1 TESK1 TONSL XRCC2 YWHAZ

Column: mmc8.xlsx-Supplementary_Table_7-Unnamed_184
Genes (26): AATF ABL1 ANAPC2 CCNE1 CEP55 DUSP1 ERCC4 ERCC6L FBXW5 GINS2 HAUS2 HNRNPU IFT22 KNL1 LPCAT2 MAD2L2 NCAPD2 NUP62 PLAGL1 SLFN11 SUMO3 TEX15 TMPO TOPBP1 TTLL7 WDR62

Column: mmc8.xlsx-Supplementary_Table_7-Unnamed_185
Genes (24): BORA BRMS1 CCDC15 CPAP GEN1 GPER1 HAUS8 HNRNPU KNSTRN MCM3 MMUT NCAPH2 NEFL NEK6 PDS5B PLAGL1 RDX RFWD3 SKP1 TMEM203 TOP2A UBE2V1 XRCC2 ZSCAN4

Column: mmc8.xlsx-Supplementary_Table_7-Unnamed_186
Genes (25): BUB1 CCDC77 CENPF CEP43 CNTROB DTL E2F7 ERCC4 FBH1 FBXW5 HSPA1A HUS1 IQSEC1 LZTS2 MAP7D2 MSH2 NCAPH2 NEK2 PIGX POLA2 PRC1 RFWD3 RMI1 TUBB4B WHAMM

Column: mmc8.xlsx-Supplementary_Table_7-Unnamed_187
Genes (24): ADAM17 ARHGAP6 BUB1B CCND1 CCNF CCNG1 CDKN2D CENPW FBXW7 IFT140 MAP4 MTBP NEK2 NUF2 PCLO PRC1 PRPF19 RPA1 RRM2B SMC1A SPC25 SSX2IP STK33 STOX1

Column: mmc8.xlsx-Supplementary_Table_7-Unnamed_188
Genes (24): ATF5 BAZ2B BORA BUB1B CCSAP CEP104 CNIH2 FBXO5 GEN1 HES1 HNRNPU MEF2C POLE3 POLH RAE1 SLC35C1 SSRP1 TBC1D31 TONSL TRIM37 TTLL11 VRK1 WASHC5 WIPF3

Column: mmc8.xlsx-Supplementary_Table_7-Unnamed_189
Genes (24): ABL1 CABLES2 CCND1 DHFR EMD ESPL1 FBH1 KNSTRN KNTC1 MAP4 MAPRE1 NLRC5 OGG1 PARP3 PARP4 PLCXD1 POLA2 RHOBTB2 RPA3 SGO1 TIPIN TTLL3 XPO1 ZBTB7A

Column: mmc8.xlsx-Supplementary_Table_7-Unnamed_190
Genes (24): ANK3 BTG2 CCHCR1 CDKN2A CDT1 CENPF CNTRL EMD ITGB6 NOC2L NUP62 PI4K2A POLE3 PRC1 PURA RAD18 RTTN SEH1L SGO1 TBX6 TCIM TOP2A WASHC5 WDR62

Column: mmc8.xlsx-Supplementary_Table_7-Unnamed_191
Genes (23): BCORL1 CLIC4 CTDSP1 CUL2 DCLRE1B DYNLT2B EOMES FBH1 MTBP NCAPG NUP214 ODAD2 PPT1 SPAG5 SPRTN TK1 TPD52L1 TPM3 TTLL11 TTLL4 TUBG1 XRCC2 ZWINT

Column: mmc8.xlsx-Supplementary_Table_7-Unnamed_192
Genes (23): BORA CABLES2 CCSAP CDK16 CEP290 CETN2 ESPL1 FBXO5 FIGNL1 FOXM1 GMNN KLF11 LDB1 MYO1B NEK2 NUF2 PCLAF SMC1A SMC5 SRC STMN3 SYCE2 TBCCD1

Column: mmc8.xlsx-Supplementary_Table_7-Unnamed_193
Genes (23): CCNF CDKN1A CHMP2A CNTRL CNTROB DHFR DLGAP5 FBXO5 HUS1 KLC3 MAPRE1 MYB NUP153 PLK1 PSMA1 SMPD4 SSRP1 STX1B TOP2A TOPBP1 TTLL3 TUBB YTHDC2

Column: mmc8.xlsx-Supplementary_Table_7-Unnamed_194
Genes (24): ALYREF CDC25A CHMP2A DCDC1 EME1 EYA3 FAM107A FBXO43 GRAMD2B HAUS1 HELLS HIRA ITGB3BP MAD1L1 NUF2 NUP155 OPTN PRKCD RACGAP1 SGO1 SMC1A SMC6 TUBG1 VCP

Column: mmc8.xlsx-Supplementary_Table_7-Unnamed_195
Genes (23): ACIN1 ASF1B B9D2 CDKN1A CUBN DIS3L DUSP1 ECT2 ESPL1 HAUS5 MYBL2 PRC1 RACK1 RANBP9 RNASEH2A SGO1 SMC3 STOX1 TCHP TPD52L1 TUBA1B TUBG1 ZNF385A

Column: mmc8.xlsx-Supplementary_Table_7-Unnamed_196
Genes (23): CAMK2N1 CDC25C CDKN1A CDKN2A CEP43 CFAP263 CIB1 EME1 EME2 FAM107A FAM110C HAUS1 HNRNPU MAP4 NONO PSMB4 RACGAP1 RCC2 SMC3 SMC4 SPAG5 TEX2 UBE2A

Column: mmc8.xlsx-Supplementary_Table_7-Unnamed_197
Genes (23): AKT3 CORO1C DUSP1 EZH2 FAM107A HAUS2 HNRNPC HSPA1A IFT56 NCAPG2 PIWIL2 PLK1 PRKACA PRKD1 PRKDC RAD23B SASS6 SMC3 SPAG5 SSX2IP TCHP TICRR TUBG1

Column: mmc8.xlsx-Supplementary_Table_7-Unnamed_198
Genes (24): CBX3 CCDC69 CCND1 CCNE1 CCSAP CETN2 CIB1 CUL4A DHX9 DUSP1 E2F3 HAUS5 HNRNPU INPP5E NINL PEX19 PLK4 PRDM9 SMC3 SPAG6 SPOUT1 SYCE2 TNKS2 XRCC1

Column: mmc8.xlsx-Supplementary_Table_7-Unnamed_199
Genes (24): BRCA2 BTRC CCDC28B CCND1 CENPA CEP89 CHMP6 EME2 GEN1 HARBI1 HAUS2 HIRA HSPA1A IFT56 KIF1B MAD2L1 MAPRE1 PLA2G6 PLK1 RING1 SASS6 TCF3 TMEM14B TOPBP1

Column: mmc8.xlsx-Supplementary_Table_7-Unnamed_200
Genes (23): ABL1 ANK3 AURKA BRCA2 CCDC69 CCND1 CETN2 DOLPP1 DYNLT2B ENY2 FKBP15 GEN1 GINS4 HAUS8 MAD1L1 MIS18BP1 PCGF6 PCID2 PRC1 PRKDC RAD1 SAC3D1 UFD1

Column: mmc8.xlsx-Supplementary_Table_7-Unnamed_201
Genes (23): CENPQ CFL1 DCDC1 DCLRE1B FEN1 GINS1 IGBP1 MIIP NCAPD2 NDC80 NINL NTMT1 NUP62 PALB2 PLA2G2F PSMA1 PSMC3IP RAF1 SERP1 SLC16A1 SMC2 SMC3 TP53

Column: mmc8.xlsx-Supplementary_Table_7-Unnamed_202
Genes (24): ARL6 BRCA2 CENPF GEN1 GPER1 KLHL22 MAD1L1 MAD2L1 PRKDC RACK1 RECQL4 REXO4 SH3PXD2B SKP2 SMCHD1 SPDL1 TNKS2 TRIP13 TTC7A TUBA1B TUBG1 YTHDC2 YWHAB ZWILCH

Column: mmc8.xlsx-Supplementary_Table_7-Unnamed_203
Genes (21): AURKA BORA BRCA2 BUB1 CCSAP CHMP5 DDAH2 FANCM GNAI1 KIF18A KLHL22 KNTC1 NEK2 PAGR1 PCID2 PPP4R3B RAN SAC3D1 STARD9 TNKS2 TYMS

Column: mmc8.xlsx-Supplementary_Table_7-Unnamed_204
Genes (21): ATAD5 ATF5 CDKN2D CEP57L1 CEP85 CHMP6 GNAI1 HAUS1 HMGB3 KCNA5 LCP1 MAPRE1 MBD4 NINL NUP160 POLR2D PPP2R5D PTEN RING1 SLC16A1 ZWINT

Column: mmc8.xlsx-Supplementary_Table_7-Unnamed_205
Genes (21): AURKA BRMS1 CCNE1 CEP85 DCDC1 DCLRE1B FAM135A HAUS5 HMMR KLHL22 MAD2L2 MAP2K1 POLA2 POLR2G PPP2R2D PYROXD1 RAE1 SRGAP2 VCP XPC ZNF385A

Column: mmc8.xlsx-Supplementary_Table_7-Unnamed_206
Genes (20): APTX CEP290 CNOT9 DNMT1 ENDOG EXO1 GBA3 HAUS2 HAUS5 HNRNPD KIF18A KLHL22 LMNB1 MCM3 MPLKIP NINL SPAG5 TUBA1B XPO1 YTHDC2

Column: mmc8.xlsx-Supplementary_Table_7-Unnamed_207
Genes (19): ATAD5 CALM2 CDC25A CHMP5 CRY1 EP300 HAUS8 KNSTRN MAPK1 MCM5 NCAPD2 NEFM POLE3 POLR2K POT1 SRGAP2C TRIB3 TYMS WDR62

Column: mmc8.xlsx-Supplementary_Table_7-Unnamed_208
Genes (20): ACTL6A BBS4 BMERB1 CCNE1 CDC25C CDK11B FANCM FOXM1 HAUS1 HAUS2 HMGN3 KNSTRN LRRCC1 MCM3 MSH2 ORC5 PLK1 SLK STN1 XRCC2

Column: mmc8.xlsx-Supplementary_Table_7-Unnamed_209
Genes (20): CENPN CEP43 CEP85 CNOT9 DDB2 EZH2 HAUS5 HAUS8 KCNAB2 KIF18A MAP7D2 NDC80 NEK2 NUP133 PLAGL1 RBL1 RIF1 RTF2 SNX4 SPC25

Column: mmc8.xlsx-Supplementary_Table_7-Unnamed_210
Genes (20): CCNF CENPK CEP43 DHFR GRAMD2B HAUS2 HUS1 LRWD1 MAPK1 MCM5 PMS2 POLB RBP3 RFWD3 SPC25 SPDL1 TARDBP TCP11L1 TMEM14B TTL

Column: mmc8.xlsx-Supplementary_Table_7-Unnamed_211
Genes (18): ALYREF ATF5 BRMS1 CCSAP CENPM CEP104 DCDC1 GTSE1 OPN1SW OPTN ORC5 RPRD1B SPOUT1 STAT6 TRNP1 TTLL7 WASHC5 ZBTB7A

Column: mmc8.xlsx-Supplementary_Table_7-Unnamed_212
Genes (18): ASF1B AURKA BTRC CDKN2B CEACAM1 CENPF CUL4A EXO1 HAUS8 HMMR KNSTRN NABP2 NLRC5 NUP85 TRIP13 UBE2L6 WDR62 WIPF3

Column: mmc8.xlsx-Supplementary_Table_7-Unnamed_213
Genes (18): AKAP11 CENPO CEP57L1 CHMP5 GPER1 MAP7D2 MAPRE1 MIER2 MTBP NCAPG NDC80 PIF1 RNF138 SDC1 SIX4 TIMELESS TOP2A XRCC2

Column: mmc8.xlsx-Supplementary_Table_7-Unnamed_214
Genes (17): ANP32E ARHGAP17 BORA CENPL CKAP2L GPATCH11 HAUS1 KIF18A MCM4 NEK2 NOD2 PARP3 PHF13 PIWIL1 SMC1A TMEM14B WDR76

Column: mmc8.xlsx-Supplementary_Table_7-Unnamed_215
Genes (18): ALMS1 CACNA1D CCNF CDKN1A DCDC1 LIPK LRRC45 MCM4 MCM6 NEK2 NUPR2 PARP4 RTTN SAP30 SPDL1 TRIP13 UBE2A XPC

Column: mmc8.xlsx-Supplementary_Table_7-Unnamed_216
Genes (18): CCND1 CCNF CLMP CTAG2 DNMT1 FEN1 HAUS5 HNRNPC HUS1 MCM6 MEN1 NUF2 ODAD2 SGO1 SMC1A SOX5 ST3GAL4 TRIP13

Column: mmc8.xlsx-Supplementary_Table_7-Unnamed_217
Genes (18): ALMS1 CDKN1A CENPU CHMP5 FEN1 HAUS1 HAUS2 IQCB1 KNSTRN LPIN3 MPLKIP NEK6 NME7 PRR11 RAB11FIP3 RECQL4 STMN3 USP28

Column: mmc8.xlsx-Supplementary_Table_7-Unnamed_218
Genes (18): BRCA1 BTG2 CEP85L ERCC6L FAM107A HAUS1 HAUS8 HIRA HMGN3 NEK2 NUP62 PDS5B SGO1 SPAG5 TCP11L1 TPM3 UBE2A XPC

Column: mmc8.xlsx-Supplementary_Table_7-Unnamed_219
Genes (17): CCNF CDK9 DYNC2I1 ELOVL4 FBXO5 GINS4 HAUS5 HMGB2 KCNA5 NELFE PDS5B PLK1 PPAT SNAPIN TTLL7 XPC ZWINT

Column: mmc8.xlsx-Supplementary_Table_7-Unnamed_220
Genes (17): CDKN2A CLIC4 CLTCL1 COPS3 DIS3L DUSP1 GINS1 HAUS2 HAUS5 KNSTRN NUF2 SKP1 SKP2 SMARCB1 SPAG5 SUMO1 TEK

Column: mmc8.xlsx-Supplementary_Table_7-Unnamed_221
Genes (18): BUB1 CIB1 HAUS2 HAUS8 HNRNPU HUS1 MYO1B NCAPG2 PHF13 PLK1 SASS6 SMC5 SPAG5 SUMO1 TTC12 TUBG1 UGT8 WHAMM
